Paper: PMC7121313
Gene lists read by software from the paper's tables and supplementary files (Rummagene). Names were converted to human gene symbols, whatever the organism studied; row order is not kept.

Column: 978-981-10-8727-1_Chapter_18.nxml--Receptor
Caption: and CD16 (FC-γ-RIII), the low-affinity Fc receptor which mediates antibody dependent cytotoxicity (ADCC) (Fig. **18.1**)  NK cell receptors and ligandsCD16CD94-NKG2CCD94-NKG2ENKG2DNKp30NKp44NKp46CD161CD38KIR2DS1KIR2DS2KIR2DS3KIR2DS4KIR2DS5KIR3DS1Cytokine receptorsKIR2DL1KIR2DL2KIR2DL3KIR2DL4KIR2DL5A/BKIR3DL1KIR3DL2KIR3DL3CD94-NKG2A2B4LILRB1
Genes (18): CD38, KIR2DL1, KIR2DL2, KIR2DL3, KIR2DL4, KIR2DS1, KIR2DS2, KIR2DS3, KIR2DS4, KIR2DS5, KIR3DL1, KIR3DL2, KIR3DL3, KIR3DS1, KLRB1, KLRK1, LILRB1, NCR3
